Paper: PMC3154961
Gene lists read by software from the paper's tables and supplementary files (Rummagene). Names were converted to human gene symbols, whatever the organism studied; row order is not kept.

Column: pgen.1002228.s006.xls-Sheet1-Unnamed_1
Caption: with sufficient RNA-seq read depth (greater than 25 reads that cover SNPs) show ASE (**Table S4**)  Overlap between ASM and ASE.(XLS)  Click here for additional data file
Genes (78): AFAP1, ARVCF, BCAR1, BCR, BOLA1, C11orf24, CALML4, CCND1, CEND1, CKB, CLMN, COL18A1, CPT1B, CYBA, CYFIP1, DGUOK, DNAH11, DNAJB12, DUOX1, DUSP5, ECHDC3, EIF3G, ENTPD2, EPS8L2, EZR, FBXL14, FOXD2, FRG1, GAA, GLS2, GNGT2, HLA-DQB2, HSD17B14, KCNA1, KIAA0930, MAPK11, MAPK8IP3, MCM10, MKNK2, MRPL12, MTMR3, MTMR7, NID1, PALM2AKAP2, PFKFB3, PGAP6, PGPEP1, PMF1, PNMA8A, PTGR3, RGS3, RGS6, RNF144A, RPUSD1, RTL6, SIX5, SMCR8, SNAPC4, SPRYD4, SQSTM1, SYNC, TACSTD2, TCFL5, TNPO1, TOR4A, TRIM56, TSPAN4, TSPAN9, TVP23A, VDAC3, VDR, VSIG10L, WDR1, WRAP73, ZNF132, ZNF48, ZNF512B, ZNF623
